Paper: PMC6028720
Gene lists read by software from the paper's tables and supplementary files (Rummagene). Names were converted to human gene symbols, whatever the organism studied; row order is not kept.

Column: Table_1.XLSX-Table_S2-Table_S2_AD_and_hypertension_associated_genes
Caption: interaction pairs. All compounds and known targets information can be found in Supplementary Table **S1**  Click here for additional data file
Genes (193): A2M, ABCA1, ABCA7, ABCB1, ABCB4, ABCC2, ABCG2, ACE, ACHE, ADAM12, ADRB1, AHR, AKT1, ALOX5, AMFR, APBB1, APBB2, APOC1, APOE, APP, ARC, ATP5F1A, ATP8A1, BACE1, BAX, BCHE, BCL2, BDNF, BIN1, BLMH, BLVRB, C1QB, CALHM1, CALM1, CASP3, CAT, CBS, CD2AP, CD33, CD86, CETP, CFDP1, CHAT, CHMP2B, CHRNA4, CHRNA7, CHRNB2, CLSTN2, CLU, COMT, CR1, CRH, CRP, CSF1, CSRP3, CST3, CTSD, CYB5A, CYB5R3, CYP2A6, CYP2C18, CYP2C19, CYP2C8, CYP2C9, CYP2D6, CYP3A4, CYP3A5, CYP3A7, CYP46A1, DHCR24, DISC1, DNMBP, DPYSL2, EIF2S1, ENO1, EPHA1, ESR1, F2, G6PD, GAB2, GAPDHS, GBP2, GPI, GPX1, GRN, GSK3B, GSR, GSTM1, GSTT1, HFE, HK1, HLA-DRB5, HMOX1, HTR1A, HTR2A, HTR7, IDE, IGF1, IGF1R, IGF2, IGF2R, IL10, IL1A, IL1B, IL6, INS, INSR, IRF5, KCNMA1, KCTD12, KIF20B, LEP, LILRA3, LMNA, LRP1, MAOB, MAPT, MEOX2, MME, MMRN1, MPO, MS4A4A, MS4A6A, MTHFR, MTOR, MYH7, NAT2, NCSTN, NGF, NMNAT3, NOS2, NOS3, NPY, NR1I2, OPCML, OPTN, PAXIP1, PCDH11X, PGD, PGLS, PICALM, PIK3CA, PLAU, PLN, PON1, POR, PPARG, PPP1R11, PRDX2, PRKAA2, PRKCE, PRNP, PSEN1, PSEN2, PTGS2, PYY, RALGPS2, RELN, RGSL1, RPS26, SCN5A, SIRT1, SLC2A4, SLC30A4, SLC30A6, SLC5A7, SLC6A4, SLCO1A2, SOD1, SOD2, SORL1, SST, SULT1A1, SULT1A3, TEX35, TF, TFAM, TMED10, TNF, TNNT2, TOMM40, TP53INP1, TPI1, TPP1, TREM2, TXN, TXNRD1, UBQLN1, UGT2B17, VEGFA, VSNL1, WWC1, ZNF224

Column: Table_1.XLSX-Table_S2-Unnamed_1
Caption: interaction pairs. All compounds and known targets information can be found in Supplementary Table **S1**  Click here for additional data file
Genes (291): ABCB1, ABCC1, ABO, ACE, ACE2, ACY3, ADCY5, ADD1, ADIPOQ, ADRA1A, ADRA2A, ADRA2B, ADRB1, ADRB2, ADRB3, AGT, AGTR1, AGTR2, AHR, ALAD, ALB, ALDH2, ALOX15, ANXA1, AOC1, AOC3, APOA1, APOA5, APOB, APOE, AQP1, AR, ARAP1, ATOX1, ATP1A1, ATP1A2, ATP1B1, ATP2B1, ATP2B3, AVP, BCL2, BDKRB2, BMPR2, CABCOCO1, CACNA1C, CACNA2D1, CALCA, CAPZA1, CAT, CAV1, CBS, CCL2, CCN2, CD36, CDCA3, CELA2A, CETP, CFH, CHIC2, CLASP1, CLCN6, CLCNKA, CLNK, CMA1, CNTNAP2, COL1A1, COL3A1, CRHR2, CRP, CRTC2, CSK, CSMD3, CXCL2, CXCL8, CYBA, CYBB, CYP11B1, CYP11B2, CYP17A1, CYP1A1, CYP2C9, CYP2D6, CYP3A4, CYP3A5, CYP4A11, DOT1L, DPYS, DRD2, DUSP5, EBF1, ECE1, EDN1, EDN3, EDNRA, ELN, EPO, ERAP1, ERCC6L2, ESR1, F11, F12, F2, F5, FGB, FGF5, FN1, FOS, FTO, FXYD2, GAL, GALNT2, GCG, GCH1, GCLC, GJA1, GJA4, GJA5, GJC1, GLP1R, GNAS, GNB3, GNRH1, GP1BA, GPX1, GRK2, GRK4, GSK3B, GSTA5, GSTM1, GSTT1, GSTT2, GUCY1A1, HFE, HIF1A, HMOX1, HP, HRH3, HS3ST4, HSD11B1, HSD11B2, HSD3B1, HTR2B, ICAM1, IER3, IGF1, IKBKB, IL10, IL1B, IL6, INPPL1, INS, ITGB3, ITM2B, JUN, KCNIP1, KCNIP4, KCNJ1, KCNMB1, KDR, KLK1, KNG1, LDLR, LEP, LEPR, LHB, LIPC, LPL, LRRC15, LTF, LUC7L2, MC2R, MDH1, MLLT3, MME, MMP2, MMP3, MMP9, MOV10, MTHFR, MTOR, MYD88, MYH9, NAT2, NCF1, NEDD4L, NELFCD, NELL1, NHERF2, NOS1AP, NOS2, NOS3, NOX4, NPC1L1, NPHS1, NPPA, NPPB, NPR1, NPTN, NR1H3, NR1I2, NR3C1, NR3C2, NUMA1, OLR1, ORAI1, OXSR1, OXT, PDE3A, PICALM, PLA2G4A, PLAT, PLCD3, PLEKHH2, PLG, POMC, PON1, PPARA, PPARG, PPBP, PRCP, PRKCA, PRKCD, PROC, PROX1, PTEN, PTGER3, PTGIS, PTGS2, PTH, PTPRD, RAD52, RALBP1, RELA, REN, RGS2, RGS5, RPS6KB1, RYR3, SCNN1A, SCNN1B, SCNN1G, SELE, SELP, SERPINE1, SH2B3, SLC12A2, SLC12A3, SLC14A2, SLC22A12, SLC25A31, SLC6A18, SLC6A2, SLC6A4, SOD1, SOD2, SOD3, SPTA1, STIM1, STK11, STK39, TACR1, TANC2, TCF7L2, TGFB1, TGM2, TH, TIMP1, TLR4, TNF, TP53, TPM1, TRH, TRPC3, TRPC5, TTC6, UCN, UCP2, UMOD, USP5, UTS2, VASP, VAV3, VCAM1, VDR, VEGFA, VWF, WNK1, WNK4, YEATS4, ZMAT4, ZNF652
